Paper: PMC11435651
Source: Rummagene, which extracts columns of genes from supplementary tables. Genes are given as human symbols even where the study used another organism, and not in the table's order.

Column: toxins-16-00394.nxml-Table_1-Gene_me
Genes (16): PCNP, H1-1, ITPR1, KRT86, H2AX, WIPF2, BAZ1B, KRT18, TAF15, VIM, HNRNPK, KRT19, TOP2A, ACTN1, H4C7, ACTN4

Column: toxins-16-00394.nxml-Table_2-Gene_me
Genes (7): TRIM33, NFATC2IP, SRRM2, LAD1, LSR, PDAP1, MTMR10

Column: toxins-16-00394.nxml-Table_3-Gene_me
Genes (13): NOP14, SRSF2, SF3B1, RRP1B, THOC2, SRSF11, SRSF6, GTPBP4, SF3B2, ANLN, NOP56, SRSF1, SRSF7
